Paper: PMC8329431
Source: Rummagene, which extracts columns of genes from supplementary tables. Genes are given as human symbols even where the study used another organism, and not in the table's order.

Column: main.nxml--Antigen
Caption: the expression of GAPDH. The primary antibodies utilized for Western blot were shown in **Table 2**  The primary antibodies used for Western blotcyclin D1c-MYCPCNApro/cleaved-caspase 3pro/cleaved-PARP β-cateninCSN5PDIA6MMP2MMP9GAPDHPD-L1p-β-catenin
Genes (7): CD274, COPS5, GAPDH, MMP2, MMP9, PCNA, PDIA6
